Paper: PMC8071036
Source: Rummagene, which extracts columns of genes from supplementary tables. Genes are given as human symbols even where the study used another organism, and not in the table's order.

Column: foods-10-00854.nxml--Peak_No
Caption: fat quality indices, including the n–6/n–3 ratio, AI, TI, and h/H fatty acid ratios (**Table 3**)  The fat quality indices of lipids of spices and herbsS1S2S3S4S5S6S7S8S9S10S11S12S13S14S15S16S17S18S19S20S21S22S23S24S25S26S27S28S29S30S31S32S33S34
Genes (20): RPS20, RPS25, RPS24, RPS21, PSMD1, RPS28, RPS5, POMT1, RPS23, RPS19, RPS27, HTR1E, RPS17, RPS26, RPS15, RPS13, RPS18, RPS29, FAU, RPS16

Column: foods-10-00854.nxml--Sample_No
Genes (19): PSMD1, FAU, RPS18, RPS26, RPS25, RPS17, HTR1E, RPS20, RPS13, RPS5, RPS16, RPS28, RPS21, RPS15, RPS23, RPS19, RPS29, RPS24, RPS27
